Source: Rummagene, which extracts columns of genes from supplementary tables. Genes are given as human symbols even where the study used another organism, and not in the table's order.

Genes (15): AGPAT2, BSCL2, CAV1, CAVIN1, FBN1, INSR, KCNJ6, LIPE, LMNA, MTX2, OTULIN, PLIN1, POLD1, PPARG, ZMPSTE24
Column: 439_2024_2669_MOESM2_ESM.pdf-4-Gene_Symbol

Genes (24): ADRA2A, AGPAT2, AKT2, BANF1, BLM, BSCL2, CAV1, CAVIN1, CIDEC, ERCC6, ERCC8, FBN1, KCNJ6, LIPE, LMNA, MFN2, MTX2, OPA3, OTULIN, PCYT1A, PLIN1, POLD1, PPARG, ZMPSTE24
Column: 439_2024_2669_MOESM2_ESM.pdf-5-Lipodystrophy_genes_according_to_Isabelle_Jéru_and_further_candidates

Genes (17): ALDH18A1, BUD13, LEMD2, POLR3A, POLR3B, POMP, PSMA3, PSMB4, PSMB8, PSMB9, PSMG2, PTPN11, PYCR1, SLC25A24, SLC29A3, SPRTN, WRN
Column: 439_2024_2669_MOESM2_ESM.pdf-6-PIK3R1

Paper: PMC11098864
